Paper: PMC3262219
Source: Rummagene, which extracts columns of genes from supplementary tables. Genes are given as human symbols even where the study used another organism, and not in the table's order.

Column: bcr3048-S1.XLSX-Sheet1-Unnamed_4; bcr3048-S1.XLSX-Sheet1-Unnamed_11
Caption: comparison of genes whose expression changed in the Runx2 and CBFβ knockdown cells revealed **1**  Additional file 1An Excel table with common genes for siRunx2 and siCBFβ with ≥ 2-fold change  Click here for file
Genes (156): ABI3BP, ACSL4, AQP3, ASPH, BAZ1A, BCCIP, BICD2, BIRC3, C1QBP, C1QTNF2, C2orf68, CCDC190, CCDC69, CCDC80, CCNA1, CD164, CDC27, CDK15, CEBPD, CEMIP, CHIC1, CHMP5, CLEC2B, COA1, COL1A2, COL8A1, CPA4, CSE1L, CSF2, CST7, CTSC, CTSS, CTSW, CXCR4, CYLD, DAB2IP, DIO2, DPP8, EDN1, EDNRB, ELF3, EMP1, ETV4, ETV5, EVI2B, FAF2, FAT3, FBN1, FHOD3, FLRT2, FLVCR1, FOLR1, FPR1, G0S2, GLS, GPR68, GRB10, GUF1, H3-3B, HHIP, IL11, IL1RAPL1, IL1RN, IL23A, IL24, INHBA, INTS13, IRF1, KHNYN, KITLG, KLF10, LAPTM5, LCORL, LEPR, LGALS12, LHX6, LPXN, LRRC75A, LRRN4, MAP2, MAP3K14, MESD, MFAP3L, MMD, MRFAP1, NABP1, NBEAL1, NIPSNAP2, NOLC1, NUP58, ODAPH, OGFRL1, OPN3, PAK6, PDE4D, PDE4DIP, PHACTR2, PHLDA1, PIK3R3, PLAU, PLLP, PODXL, PPP1R3B, PRKCH, PRSS23, PSTPIP2, PTPN22, RAB15, RAB38, RADX, REEP5, RND3, RRAD, S100A2, SCP2, SCRN3, SGK3, SGPP1, SH2B3, SHROOM2, SKP1, SLC2A1, SLCO4A1, SMIM3, SOCS1, SORL1, SOST, SPART, STAM, STYK1, SUB1, SYNJ2, TACSTD2, TCN1, TGFB2, TGFBR1, THBS1, TMEM167A, TMEM170A, TMEM45A, TNFRSF19, TNFSF10, TNFSF9, TOMM20, TPM4, TRAF1, TRAK1, TUFT1, USP32, WT1, ZNF266, ZNF415, ZNF664, ZNF792, ZNF850, ZNF91

Column: bcr3048-S2.DOCX-0-Symbol
Caption: A comparison of genes whose expression changed in the Runx**2**  Additional file 2A Word table with the secreted gene products found in DAVID analysis  Click here for file
Genes (7): C1QTNF2, CST7, IL1RN, IL23A, IL24, ODAPH, PLAU
